Paper: PMC3302824
Source: Rummagene, which extracts columns of genes from supplementary tables. Genes are given as human symbols even where the study used another organism, and not in the table's order.

Column: pone.0033412.s002.xls-ncbimapBuild_37_2_7_genes7p_7q-Unnamed_2
Caption: Table 2, and a list of all the genes located in these regions in **Table S1**  List of genes present in the loci identified on chromosomes 7 and 13 by genome-wide linkage in the MO1 POF family. The lists were established using the NCBI Genome Viewer, using the rs number of the border SNPs, as given in Table 1. Pseudogenes are written in grey.(XLS)  Click here for additional data file
Genes (140): ACHE, ACTL6B, AGFG2, ALKBH4, AP1S1, AP4M1, ARMC10, ARPC1A, ARPC1B, ASNS, ATP5MF, ATXN7L1, AZGP1, BAIAP2L1, BHLHA15, BRI3, BUD31, CLDN15, CNPY4, COL26A1, COPS6, CPSF4, CUX1, CYP3A4, CYP3A43, CYP3A5, CYP3A7, DLX5, DLX6, DNAJC2, DYNC1I1, EFCAB10, EPHB4, EPO, FAM185A, FBXL13, FBXO24, FERD3L, FIS1, GAL3ST4, GIGYF1, GJC3, GNB2, GPC2, HDAC9, IFT22, KMT2E, KPNA7, LAMTOR4, LHFPL3, LMTK2, LRCH4, LRRC17, LRWD1, MACC1, MBLAC1, MCM7, MEPCE, MOGAT3, MOSPD3, MUC12, MUC17, MUC3A, MYL10, NAPEPLD, NAT16, NPTX2, NYAP1, OCM2, OR2AE1, ORAI2, ORC5, PCOLCE, PDAP1, PILRA, PILRB, PLOD3, PMPCB, POLR1F, POLR2J, POLR2J2, POLR2J3, POP7, PPP1R35, PRKRIP1, PRPS1L1, PSMC2, PTCD1, PUS7, PVRIG, RASA4, RASA4B, RELN, RINT1, SAP25, SDHAF3, SERPINE1, SH2B2, SLC12A9, SLC25A13, SLC26A5, SMIM2, SMURF1, SNX13, SPACDR, SPDYE2, SPDYE2B, SPDYE3, SPDYE6, SRPK2, SRRT, STAG3, TAC1, TAF6, TECPR1, TFR2, TMEM130, TMEM196, TRAPPC14, TRIM4, TRIM56, TRIP6, TRRAP, TSC22D4, TWIST1, UFSP1, UPK3BL1, VGF, ZAN, ZBED8L, ZCWPW1, ZKSCAN1, ZKSCAN5, ZNF3, ZNF394, ZNF655, ZNF789, ZNHIT1, ZSCAN21, ZSCAN25
